Paper: PMC10806268 (part 116 of 167)
Source: Rummagene, which extracts columns of genes from supplementary tables. Genes are given as human symbols even where the study used another organism, and not in the table's order.

Column: mmc5.xlsx-h_all_v2022_1_Hs_symbols-Unnamed_465
Genes (404): ACKR3, ACTB, ACTG2, ACVRL1, ADAM33, AGPAT5, AKT1S1, ALK, ALX4, AMBRA1, ANKFY1, ANXA2, AP3B1, APOA2, APOL1, APP, APPL2, AREG, ARHGAP39, ARHGAP4, ARHGEF1, ARHGEF16, ARID1A, ASCL1, ATP12A, ATP13A3, ATP13A4, ATP1A3, ATP2B3, ATP6V1D, AUTS2, AXIN2, B3GNT8, BAG3, BAK1, BAP1, BBC3, BBS7, BLM, BMP10, BMP2, BOC, BTBD18, BTBD8, C1QA, C2CD3, CABP4, CALM1, CALM2, CAMK2D, CAPG, CAPN3, CAPN5, CARTPT, CAT, CBY1, CCDC88C, CCL18, CCL4L2, CD28, CD3D, CD4, CDC5L, CDK1, CDK10, CELF5, CEMIP, CEP170, CHFR, CHRNA9, CLDN1, CLIC2, CLRN1, CLUH, CNOT7, CPEB1, CTR9, CYP4F11, DBF4B, DCAF1, DDX60, DESI2, DNAH1, DNAH3, DOC2B, DRC4, DYNC1I1, DYNC2I1, ELOVL2, EMC10, ENAH, ENC1, EPGN, EPHA6, ERGIC3, FA2H, FAM53C, FBXO5, FGF18, FMN2, FMO4, FNIP1, FURIN, FUT1, FUT3, FXR2, GABARAPL1, GABPB1, GABRB2, GAD1, GADD45GIP1, GALNT11, GAS6, GDF2, GDF6, GDNF, GFAP, GIP, GJB2, GLI1, GMNN, GNAT2, GNG7, GOLGA8S, GPIHBP1, GPR21, GREM1, GRIA1, GRIK3, GRM1, GSKIP, H2AC21, H2BC13, H3C6, HACD4, HGF, HINFP, HLA-DPA1, HLA-G, HLF, HMBOX1, HMBS, HMGN5, HNRNPU, HOXC9, HSPA5, IL18, IL1A, IL1B, INHBA, INTS6, IREB2, ITGB1, ITGB3, ITGB8, ITIH1, ITPR1, JUN, JUNB, KCND2, KCNE1, KDSR, KIF16B, KIF3C, KIFBP, KLHL25, KLRB1, KNG1, KPNB1, KRAS, KRT76, LAMA3, LAMA5, LDLRAP1, LEP, LGALS9, LIN7A, LRBA, LRP1, LRRTM2, MAGEA2B, MAGEA4, MAP3K13, MAPKAPK2, MARK1, MAS1, MCL1, MDFIC, MDGA1, MEIOC, MEOX2, METTL3, MINK1, MIS12, MKKS, MLH1, MMP19, MMP9, MSI1, MT-ND2, MTG2, MTOR, MUL1, MUS81, MYOZ2, NANOS2, NAP1L1, NAP1L2, NARF, NCAPH, NCKAP1L, NDP, NDRG4, NECTIN1, NEDD8, NEIL3, NEO1, NHERF2, NHLRC1, NKX3-1, NME5, NMNAT1, NOS1, NOTCH1, NOTCH2, NPHP1, NPPC, NPRL3, NR1H4, NRP2, NUP35, OAS2, OR2A2, OVOL1, PAFAH1B1, PAIP2, PAN3, PAWR, PBK, PCDH11X, PCOLCE2, PDS5A, PELI3, PHOX2B, PI4K2A, PIK3C2A, PIK3C3, PIPOX, PITPNM2, PKD2L1, PKHD1, PLAC8, PLEKHO2, PLTP, PODXL, PPP1R3C, PPP3CA, PPP3R1, PRDM1, PRELID3B, PRKAA2, PRKAR1B, PRLH, PSMA6, PSMB6, PSMD10, PSMD6, PTK2, PTPN2, PTPN22, PTPRK, PYDC1, RAB4A, RAB7A, RAC2, RAF1, RAP1A, RBM10, RBPJ, RBX1, RHBDD3, RHEX, RICTOR, RNF11, RPL28, RPRD1A, RPS6KA3, RPS6KA4, RRS1, RTN4, RUBCN, RUNX2, SART1, SCG2, SCN2A, SCN3A, SCN9A, SCNN1G, SEC22A, SEMA6D, SENP1, SERINC5, SERPINB6, SERPING1, SHANK3, SHC1, SHFL, SHISA8, SLAMF1, SLC12A2, SLC25A12, SLC2A3, SLC39A9, SLC41A3, SLC4A1, SLC9A1, SMAD4, SMARCA1, SMARCA2, SMG1, SMG9, SMPD3, SMU1, SNAP29, SNTG2, SNW1, SNX3, SOCS5, SORT1, SOST, SOX9, SPART, SPINK1, SPINK2, SPINT1, SPTAN1, SREBF1, SSTR1, SSTR3, ST8SIA6, STAP1, STAT1, STK4, STX16, SUCNR1, SUV39H1, SWAP70, SYT3, SYT7, SYTL4, TAC3, TACR3, TAF1C, TAOK3, TAS2R39, TAS2R42, TBC1D10B, TBC1D14, TCTA, TEAD2, TGFB3, TGFBR2, THRAP3, TIAL1, TIE1, TIPARP, TLE4, TLR2, TMEM242, TNFAIP3, TNFRSF12A, TNFSF11, TP53BP1, TPSD1, TRAF6, TREML1, TRIM37, TRPM4, TRPV1, TSC2, TTN, TYMS, UBXN11, ULK1, USP28, VAPA, VCL, VGLL2, VMA22, WASF1, WEE1, WNT11, WNT3A, WRAP53, XRCC1, XRCC6, ZBED1, ZBTB20, ZFP36L1, ZFPM2, ZNF385A, ZNF493, ZNF850, ZPR1

Column: mmc5.xlsx-h_all_v2022_1_Hs_symbols-Unnamed_466
Genes (394): ABCA12, ABCD3, ACACB, ACADVL, ACAT1, ACER3, ACVR1, ADAM7, AGO1, AK5, ALDH8A1, ALOX15B, ANGPT4, ANGPTL3, ANKRD17, ANO9, ANXA5, APBB1, APLP1, APOA4, APPL1, AREG, ARF4, ARF6, ARG2, ARHGAP32, ARHGEF2, ARL2, ATM, ATP1A4, AXIN2, B2M, B4GALT4, BARHL2, BCL9, BMF, BMP7, BSCL2, BUD31, C14orf39, C1QA, C4A, CA6, CALHM5, CALM3, CAPG, CAPZA1, CAV2, CCAR2, CCL19, CCL4, CCL5, CCN3, CCNT1, CD14, CD5, CD80, CDC14B, CDC42, CDH19, CDK5RAP2, CEACAM1, CELA3B, CENPI, CENPU, CEP192, CEP63, CFI, CHMP4C, CLEC10A, CLEC16A, CLIP3, CNPPD1, CORO1B, CRB2, CSTF2T, CTDSPL2, CTNNBL1, CXCL10, CYB5B, CYP26B1, D2HGDH, DCLK1, DCUN1D2, DKKL1, DNAH1, DNM3, DOC2B, DOK7, DYNC2H1, EIF4E1B, ELL3, ELOVL1, EMC9, ENPP7, ENTPD1, EOMES, EPPIN, ERC1, ERCC3, EXOC6B, F8A2, FAR1, FBXW5, FLG, FMO5, FOXF1, FUT4, FXYD2, FXYD6, FYN, FZD9, GABPA, GARS1, GATA1, GDF2, GDNF, GEM, GGT1, GGTLC3, GJA1, GLI2, GMPR2, GNAZ, GNG10, GNGT2, GOLGA8J, GPR141, GPR18, GRIA2, GRM2, GSTO1, GUCY2F, GYPA, HAND1, HCLS1, HDAC9, HIPK2, HLA-DPB1, HMGA1, HNRNPC, HOOK1, HOXC10, HVCN1, ID1, IFT54, IL1B, IL6ST, IMPACT, INPP5D, IPO5, IQGAP1, ITGAV, ITGB8, ITIH2, ITPR2, JAGN1, JAK1, KCNB1, KCNE1, KCNK5, KDM2B, KDM4A, KIF13A, KIF21A, KIF27, KIF5A, KLHL15, KLHL21, KLHL24, KLK5, KLRC1, KRT13, KRT5, LAMB1, LCK, LCP2, LDB2, LEPR, LGALS3, LHX8, LIF, LRP2, MACO1, MACROH2A2, MAGEA2B, MAP3K13, MARK3, MATK, MAZ, MEF2A, MEF2C, MELK, MET, MGARP, MICU3, MMP12, MN1, MNAT1, MRPL16, MRPS21, MT-ND3, MTDH, MTIF2, MTOR, MUSK, MYOM1, NAIP, NASP, NBL1, NCF1, NCF2, NCK1, NCK2, NDUFA13, NECTIN2, NETO2, NEUROG3, NF2, NFKB1, NFS1, NHERF1, NKD2, NKX6-1, NLRX1, NOD2, NPM1, NPPC, NPR2, NRAS, NRG1, NRP1, NRROS, NTSR1, OR10H5, OR6C74, P3H2, PAK1, PARP16, PAX5, PCID2, PCSK5, PCSK6, PDGFA, PHF14, PI4K2A, PICALM, PIEZO2, PIK3C3, PIK3CA, PINK1, PKIA, PLA2G1B, PLEKHF1, PMP2, PNKD, POLR1E, PPIL2, PPP1R10, PPP1R3D, PPP1R9A, PPP3CB, PPT1, PRDX2, PRKAB1, PRKCB, PRKCQ, PRPF19, PRPF3, PSMB4, PSMB7, PSMD13, PSPC1, PTF1A, PTK7, PTPN6, PTPRO, RAB3GAP2, RAET1G, RALA, RALGPS1, RAP2A, RAPH1, RBM15B, RDH16, RECK, RFT1, RHOG, RILP, RIOX1, RNASE12, RNF6, RPL23, RPL5, RPLP0, RPLP2, RPS27L, RSAD2, SCML4, SCN10A, SCN4A, SCN9A, SEMA3B, SEMA4G, SERPINB10, SERPINE2, SH3GL3, SHROOM4, SIPA1L1, SIRT1, SIX4, SLC15A2, SLC25A12, SLC2A4, SLC30A10, SLC4A2, SLC7A5, SLITRK5, SLX1B, SMAD6, SMARCA2, SMARCA4, SMURF1, SNCAIP, SP1, SPP1, SPTBN5, SRC, SRF, SRPX2, SSH2, SSTR2, SSTR4, STAP1, STC1, STC2, STIM2, STX11, SUFU, TADA2A, TAF1B, TAS2R40, TBX20, TBXT, TEX264, TG, TGFBR1, THBD, THOC1, TIFAB, TLR3, TMEM175, TMEM63B, TMF1, TNF, TNFRSF1A, TNFSF18, TOP1, TOPBP1, TRAF6, TRIM46, TRPC1, TRPM8, TRPV2, TTLL13, TUBA3E, TUBB8B, TYMS, UBE2B, UBQLN2, UBQLN4, UBXN1, UCN, ULK3, VAV2, VEGFA, VWA8, WASL, WDR62, WNT2B, WNT4, XRCC2, YES1, ZACN, ZBED4, ZBTB20, ZBTB7A, ZBTB7B, ZFP36L2, ZNF335, ZNF568, ZNF683, ZNF718, ZNF875

Column: mmc5.xlsx-h_all_v2022_1_Hs_symbols-Unnamed_467
Genes (394): ABCA12, ABCB11, ABCD3, ABCD4, ABL1, ACR, ACSL6, ACTL6A, ACTR2, ADAM8, ADAM9, ADAR, ADGRF1, ADIPOR1, AKR1C3, AMBRA1, AMFR, ANXA3, ANXA6, AP2A2, APP, AR, ARNT, ARNT2, ATMIN, ATP1B1, ATP2A1, ATP2A2, ATP2B4, ATP5F1E, ATP6V1E1, B2M, BAG6, BCL6B, BLOC1S5, BMPR1B, BORCS8-MEF2B, BSPRY, C1QB, CACNA1F, CACNA1I, CALM3, CAPN2, CAPRIN1, CAPRIN2, CAPZA3, CASQ1, CASR, CBFA2T3, CBY1, CCL20, CCL3, CCL7, CCT3, CD33, CD3E, CD74, CD83, CD86, CDC14A, CDC6, CDK19, CDK5RAP3, CERS6, CFLAR, CHMP2B, CIDEB, CLASP2, CLEC3B, CLEC4A, CNIH2, COG7, CWC22, CXCR1, CXCR2, CYP39A1, CYTH3, DAZAP1, DBI, DCLK1, DEPDC5, DHX40, DLL1, DNAI1, DNAJC30, DOC2A, DOK5, DRAXIN, ELP2, ENTPD2, EPC1, EPHA10, ESYT2, ETNK1, F8A3, FASLG, FBXO2, FIGN, FMN1, FOXF2, FRMPD4, FSHB, FTO, FUT7, FXYD2, FZD7, FZD9, GABPB1, GALNT16, GATA1, GATA2, GATA3, GCSAM, GDNF, GFAP, GJA3, GLG1, GLI2, GLI3, GNB1, GNG11, GNG8, GOLGA8T, GOLPH3, GOPC, GORASP2, GPER1, GPIHBP1, GRB2, GREM1, GRIA3, H3C11, HAND2, HAPSTR1, HCFC2, HERC4, HGS, HLA-DQA1, HLTF, HNRNPA1, HNRNPK, HNRNPU, HOOK3, HOXA5, HOXC11, HPX, HSPB8, HTR1A, ICE2, IFI16, IFIT1B, IFNK, IL6, INCA1, IPO4, IRF1, IRS4, ITGB1, ITGB1BP2, ITIH3, ITPKA, ITPR3, JAK1, JAK2, KAT2A, KCNH1, KCNK18, KCNQ1, KIF14, KIF16B, KIF5B, KIT, KLRC2, KRIT1, KRT20, LAMA5, LAMB2, LEP, LGALS9, LGALS9B, LGI1, LHCGR, LHFPL4, LHFPL5, LILRA5, LIMK1, LPL, LRRC7, LSG1, LSM14A, LYRM7, MACIR, MAGI1, MANF, MAP1LC3C, MAP3K3, MARK4, MAZ, MCU, METTL14, METTL3, MFGE8, MFSD8, MNAT1, MOV10, MRE11, MSGN1, MSTN, MT-ND4, MTA2, MTOR, MTRES1, MYD88, NABP2, NANOS2, NARS1, NAV3, NBN, NCF4, NEDD9, NETO1, NFKBIA, NGFR, NINJ1, NNAT, NOL3, NOSIP, NPIPA1, NPR2, NPY5R, NR4A3, NRP1, NUDT12, OAS3, OAZ3, OPRK1, OR13A1, OTUD7B, PAFAH1B1, PALM, PAWR, PCDHB16, PCK1, PCNA, PDE1C, PDE2A, PDGFB, PFN1, PIAS1, PICALM, PIK3CB, PIM3, PINK1, PITPNB, PLA2G2A, PLCB1, PLXDC1, POLDIP2, POLR2H, PPP1CC, PPP2R5C, PPT1, PRDM14, PRDX5, PRKAA1, PRKAB2, PRKACA, PRKAG2, PRKAR2A, PRKCG, PRKCZ, PRKN, PRP4K, PSTPIP2, PTBP3, PTCH1, PTPN22, PTPRF, PTPRQ, PTPRS, RAB11FIP5, RACGAP1, RALB, RALGAPA1, RAPSN, RBM15B, RFWD3, RHOA, RHPN1, RIMS2, RND1, RNF207, ROBO1, RORA, RPL7, RPS6, RRP9, RSPO3, SART3, SASH3, SCIN, SCN4B, SEPTIN2, SERPINB8, SESN2, SETD1A, SF3B3, SHMT1, SIPA1L1, SLA, SLC16A1, SLC1A1, SLC1A2, SLC25A31, SLC28A3, SLC2A5, SLC9A3, SLF2, SLFN12, SMAD3, SMAD7, SMCP, SMG6, SNAP25, SNX9, SOCS7, SPARC, SPDYE1, SPDYE14, SRI, SRPK1, SSTR2, SSTR3, SSTR5, ST14, STAP1, STK3, STX10, SVIP, TAF1A, TAF2, TARBP2, TAS1R2, TAS2R41, TBX1, TF, TGFB2, TGFBR2, THBS1, THOC2, TICAM2, TKFC, TLR4, TMEM70, TNFRSF1B, TNFSF4, TOP2A, TP53, TREM2, TRIAP1, TRIM8, TRPV6, TSC1, TSHR, TTLL5, UBA6, UBE2Z, UBQLN1, UCKL1, UCP1, USP17L24, VAPA, VCL, VCP, VIM, VLDLR, VPS36, WDR59, WDR83, WNK4, WNT9A, WRNIP1, XPNPEP2, XRCC3, ZAP70, ZDHHC7, ZFPM2, ZGPAT, ZGRF1, ZMYND10, ZNF322, ZNF619, ZNF622, ZNFX1

Column: mmc5.xlsx-h_all_v2022_1_Hs_symbols-Unnamed_468
Genes (391): ACE2, ACER2, ACOT11, ACTG1, ADAM23, ADAM9, ADIPOQ, AJUBA, ALDH1A2, ANAPC1, ANGPT2, ANXA1, AQP1, ARHGAP40, ARHGDIB, ARHGEF26, ARRB1, ARRB2, ASIC4, ATAD1, ATF4, ATG5, ATM, ATOH1, ATP1B2, ATP2B4, ATP4B, ATP5IF1, ATP5MGL, ATRAID, AUTS2, BACE2, BARD1, BIN1, BLK, BMP10, BRCA2, C19orf12, C1QB, C1QC, CACNA1H, CACNB4, CACNG8, CALM2, CAPN1, CAPN6, CARD11, CASP1, CASQ2, CAST, CAV1, CAV2, CCAR2, CCL11, CCL21, CCL8, CCNH, CCNT2, CCR2, CD3G, CD46, CD6, CD79A, CDC20, CDC23, CFLAR, CHD7, CHST2, CKAP2, CLSTN2, CNOT11, COPA, CXCR2, CYTH2, DGAT2, DNAJA3, DNMT3L, DSCC1, EIF2AK4, EIF4ENIF1, EIF4H, ELOVL6, ENTPD6, EPB41L4B, ERC2, ERCC6L, EVL, FBXL4, FBXO31, FBXW7, FCHSD1, FIGLA, FMR1, FOLH1, FOXJ2, FOXO4, FRZB, FUS, FUT8, FYN, FZD8, GABBR1, GAS6, GATA2, GATA3, GATA4, GDF3, GFAP, GFI1, GGT7, GH1, GJA4, GLI1, GLI3, GLS2, GNB3, GNGT1, GOLGA8K, GPER1, GRIA4, GRINA, GRM3, GTF3C3, H3C1, HAUS2, HDAC1, HDAC3, HDAC4, HDAC9, HEG1, HINT2, HIP1, HLA-DQA2, HNRNPA2B1, HNRNPL, HOXA11, HOXA13, HOXC13, HRC, HRNR, HSD17B6, HTR1B, HTR3E, IFI27, IFT172, IFT54, IL6R, INTS13, IPPK, IRF4, ISL1, ITCH, ITGB3, ITGB3BP, ITIH4, ITPKB, JAK3, JARID2, JPH2, JUP, KCNH2, KCTD13, KDR, KIF1B, KIF5C, KLK3, KLRC3, KRT17, LAMB1, LAMB3, LATS2, LEPR, LETMD1, LGI1, LHX1, LIMD1, LMOD2, LPO, LRAT, LTBP1, LYAR, MAFB, MAG, MAN2B2, MAP1LC3B, MAP2K1, MAP3K12, MAP3K4, MCL1, MECP2, MED14, MEF2C, METRN, MOG, MORC4, MRPL37, MRPL58, MS4A6E, MSTN, MT-ND4L, MYO19, MYO1C, NADK, NCBP3, NCOA1, NECTIN1, NEGR1, NELL1, NEO1, NEURL1, NEUROG1, NFKBIB, NHERF4, NINJ2, NKX6-1, NKX6-2, NLRC4, NME2, NMRK1, NMT1, NOL3, NOX1, NPNT, NPPA, NPTX1, NPY5R, NR5A2, NRG1, NT5E, OGT, OLR1, OPRL1, OR5B17, OR5H6, OTULIN, PACSIN3, PAM, PAWR, PBX1, PCYOX1, PDE3B, PDGFRA, PDS5A, PEX2, PFN2, PIGV, PIK3CA, PIM1, PLA2G3, PLA2G5, PLEKHN1, PLGRKT, PLXND1, PNOC, POLR3F, PON1, PPARGC1B, PPP1R42, PPP1R8, PPP3CA, PRAMEF6, PRKAA1, PRKAR1B, PRKAR2B, PRKD1, PRKDC, PRLH, PRMT6, PSG6, PSG9, PSMA1, PSMB8, PSMD4, PSTPIP1, PTEN, PTGER3, PTPN22, PYGL, RAB11FIP3, RAB11FIP5, RAB31, RAI14, RAPGEF2, RFC4, RHCG, RHOA, RHOB, RHOH, RIN2, RMDN1, ROBO2, RPL22L1, RPL24, RPS24, RPS27, RPS6KB1, RTN1, RTN4R, SBDS, SCAF11, SCGB3A1, SCN5A, SCUBE2, SEMA5A, SEMA6A, SERPINA5, SERPINB9, SESN2, SFRP1, SHMT2, SHROOM2, SIRT6, SLAMF8, SLC16A2, SLC1A1, SLC26A5, SLC27A1, SLC28A1, SLC30A10, SLC34A1, SLC39A8, SLC3A1, SLC4A4, SMAD3, SMARCA4, SMO, SMPD1, SNX9, SPDEF, SPI1, SPIRE1, SREBF1, SRPK3, SSC5D, SSTR4, STC1, STEAP1, STK4, SVBP, TAB2, TAF10, TAFAZZIN, TAS1R1, TAS2R43, TBL1XR1, TCL1A, TENM4, TFE3, TH, THG1L, TJP2, TMEM43, TNF, TNKS2, TNN, TP53, TP53BP1, TPR, TRIB3, TRIM17, TRIM32, TRPC5, TRPV1, TSPO, TTLL1, TUT4, TXN, TYK2, UBIAD1, UBR5, UCP2, USP17L5, VDAC3, VPS25, VPS29, WASF2, WBP1L, WDR41, WNK3, WNT3, WNT9B, XRCC4, XYLT1, ZDHHC20, ZDHHC7, ZFP36L1, ZFYVE16, ZMIZ1, ZNF331, ZNF549, ZNF621

Column: mmc5.xlsx-h_all_v2022_1_Hs_symbols-Unnamed_469
Genes (386): ABCC3, ABHD17C, ABL1, ACR, ACSM5, ACSS1, ACTL6A, ADAMDEC1, ADIPOQ, AGRN, AHCYL2, ALDH4A1, AMOTL2, ANGPTL3, ANXA7, APAF1, APBB1, APBB1IP, APLN, APPL1, AQP1, ASAP1, ASB3, ASPN, ATAD3B, ATAD5, ATP1A1, ATP1A4, ATP1B2, ATP1B3, ATP2A2, ATP2B2, ATP4A, ATP6V1D, BAG6, BDNF, BMP4, BOP1, BRAF, C1QC, C1R, CABP1, CACNA1G, CACNG7, CACNG8, CALCA, CALHM1, CAPN3, CAPN7, CAPZA1, CAPZB, CASP3, CAV3, CBFA2T3, CBL, CCL22, CCR5, CCRL2, CD247, CDK19, CDK5R1, CEACAM3, CEP290, CEP55, CFC1, CHD5, CHFR, CITED1, CKAP2, CLEC4E, CLEC6A, COG4, COPS2, CRP, CUL5, CXCL12, CXCR4, CYTH1, DAZAP2, DCAF1, DDOST, DDR1, DISP1, DLG5, DNAJA3, DOK7, DRC11, DYNC1LI1, E2F8, ELP4, ENO4, ENTPD3, EXOC2, EZR, FA2H, FBXL12, FLG2, FLRT2, FMR1, FOXC1, FOXP3, FSTL1, FYN, GAS1, GATA3, GATA6, GBF1, GCM1, GDF9, GFAP, GFI1, GGT5, GHRH, GHRHR, GJC2, GLI2, GNAI2, GNAS, GNG3, GNGT2, GPER1, GPHRB, GPRC5A, GPSM1, GRID1, GRM5, H2AX, H2AZ2, H2BC5, HAP1, HDAC2, HERC4, HIBCH, HLA-DQB1, HNRNPAB, HOXB4, HOXD1, HRG, HSD17B7, HTR1D, IER3IP1, IFI16, IFI35, IFNB1, IL10, IL1A, IL23A, IPPK, IRF7, ITGA2, ITPR1, IVD, JAK2, JPH4, JUN, KCNJ3, KCNV1, KDM6B, KIF14, KIF26A, KIFC3, KIT, KLK5, KLRD1, KSR1, LAMB2, LAMC1, LHFPL3, LIF, LRIG1, LRTM1, LTA4H, LTBP2, MAP2, MAP2K2, MAP2K4, MAP3K5, MAP4K4, MAPK1, MAST2, MDK, MED30, MED7, MEF2D, MET, MICAL2, MLST8, MMP2, MPPE1, MPST, MRGBP, MRGPRG, MRPL51, MT-ND5, MTOR, MYD88, MYO10, MYO18A, MYO1B, NAA40, NAB1, NCBP1, NDFIP1, NECAB1, NEK2, NELL1, NEU2, NFKBIL1, NGEF, NHLRC1, NHLRC2, NKX2-8, NLRP2B, NMT1, NOG, NOS1, NOTO, NOX5, NPRL3, NR1I3, NRAP, NRXN1, NSUN5, OPRD1, OPRK1, OPRM1, OR52E1, OR52M1, OR5AC2, OSTC, OTP, PABPC1, PAK1, PAN3, PARP6, PAX5, PCK2, PDE8A, PDGFB, PELP1, PEX5, PGM5, PHPT1, PIK3CB, PIK3CD, PIK3R3, PIP4K2B, PIWIL2, PLCG2, PLEKHA5, PPP1R9B, PPP3CC, PRCC, PRELID1, PRKAA1, PRKACA, PRKAR2B, PRKCH, PRKG1, PRMT9, PSENEN, PSMB3, PSMB4, PSMB9, PTEN, PTF1A, PTGDR, PTGER4, PTK6, PTPN11, PTPN22, PTPRS, PVALB, PYGO1, RAB11FIP4, RAB20, RAB23, RAB2B, RAB8B, RANBP2, RBPJ, RGMB, RGS9BP, RHOH, RIF1, RNASEH2C, RNF168, ROCK1, RPL26, RWDD3, RXRG, SAPCD2, SBDS, SCN7A, SENP6, SERP2, SERPINA2, SERPINB10, SETD1A, SHISA7, SLAMF8, SLC10A7, SLC13A3, SLC19A1, SLC22A4, SLC25A38, SLC30A10, SLC35E4, SLC3A2, SLC6A1, SMAD3, SMAD4, SMAD5, SMAD7, SMDT1, SMOC2, SMPD4, SNAP23, SNCA, SNPH, SNX17, SNX6, SOD1, SPHK2, SPN, SRGAP2C, SSTR1, SSTR5, STAP1, STARD13, STAT1, STEAP1, STK3, STRN3, STX1A, SUPV3L1, SUV39H2, SYNJ2BP, TAL1, TAOK2, TAS2R31, TBX2, TBXT, TFRC, THOC7, THRB, THY1, TIMM22, TLX1, TM7SF2, TMEM9, TNFRSF4, TP53BP2, TPD52L1, TRAPPC11, TRIM36, TRIM58, TRIM67, TRPC7, TRPM2, TSG101, TSGA10IP, TTBK1, TUBAL3, TUBB4B, TUT1, TWF1, UBE3A, UCP3, USP22, USP50, USP6NL, VAX2, VMP1, WEE2, WNK2, WNT1, WNT5A, XRCC5, XYLT1, YTHDF3, ZC3H12D, ZC3HAV1, ZFP36, ZIC3, ZNF852

Column: mmc5.xlsx-h_all_v2022_1_Hs_symbols-Unnamed_470
Genes (393): ABCC8, ACER2, ACVR1B, ADAM17, ADAMTS1, ADGRG1, AFF2, AICDA, ALX3, AMBRA1, ANKLE2, ANXA2, APBB2, APC, APOC2, ARF4, ARG1, ARHGAP22, ARHGAP35, ARNT, ARRB2, ARV1, ASPA, ASS1, ATG5, ATL1, ATP13A4, ATP1A2, ATP2A3, ATP2B4, ATP4B, ATP5PB, AVPR2, AZIN1, BARD1, BAX, BCL2, BECN1, BGLAP, BNIP3, CACNG7, CALCB, CALM3, CAPZA2, CASP9, CBS, CCL23, CCL3L1, CCNT1, CCR2, CD28, CD36, CD8A, CD9, CDC25A, CDC25C, CDK5RAP2, CDYL, CEBPG, CELF4, CENPO, CENPP, CFAP65, CFC1B, CHRNA6, CHRNA9, CLDN12, CNBP, COA6, COPS2, CORO1B, CORO7, CRADD, CRB2, CRB3, CSPP1, CUL9, DCAF16, DDX27, DENND4C, DIP2B, DLL1, DMRTA1, DNAJC2, DOCK4, DSCAML1, DYNC1LI1, EHMT1, EIF3H, EPGN, EPHA6, EXOC7, EXOSC3, FBXL20, FBXO5, FBXO7, FBXO9, FGF20, FLNA, FOXD1, FUT1, GAL, GALP, GAS6, GATA1, GATA6, GDF10, GEM, GFRA1, GFRA4, GGA1, GHR, GHRHR, GHSR, GIP, GJA5, GLG1, GLI3, GNAS, GNG4, GNGT1, GNRHR, GOLGA6C, GP1BA, GPHRA, GRAMD1A, GRB10, GRID2, GRM7, GTPBP1, H2AZ1, H3C1, HACL1, HBB, HDAC9, HES7, HIP1R, HLA-A, HLA-DQB2, HNRNPC, HOXB7, HOXD3, HTR1E, IARS2, IFIT2, IFITM5, IFT140, IL13, IL1B, IL27RA, IL33, IL7R, IMMP2L, ING4, INHBA, IRS2, IRX3, ITCH, ITGA2B, ITGAV, ITK, ITPR2, JUN, JUNB, KCNJ10, KCNK16, KCNK2, KDR, KEAP1, KLC1, KMT2B, KRIT1, LAMB3, LAMC2, LARS2, LILRA5, LIMA1, LIMK2, LIPA, LIPG, LMNA, LMOD3, LRRC14, LRRC32, LSM14A, LTBP3, MAFG, MAGI3, MAP3K5, MAPK3, MAPKAPK3, MAPT, MBL2, MCIDAS, MCTP2, MDFIC, MDM2, MESP1, MET, METTL4, MFN1, MID1, MID1IP1, MMP14, MOB2, MOB4, MRPL30, MSN, MT-ND6, MT4, MTSS1, MYH14, MYL7, MYOC, NAIP, NAPA, NCK1, NCKAP1L, NCR3, NDST2, NEFL, NFE2L2, NFIA, NHLH2, NKD1, NKX2-2, NKX3-2, NOC2L, NOCT, NODAL, NOP10, NOS1, NOS2, NPSR1, NR1H4, NR5A1, NTRK1, NTRK3, NUFIP1, NUP62CL, OCA2, OGT, OPN1MW2, OPRM1, OR11H1, OR5H2, OR8G1, ORM1, OSBP, OXSM, PAM, PAX6, PBK, PBRM1, PCGF2, PCNT, PCYOX1, PDE11A, PDGFA, PDGFRB, PDHA1, PDLIM1, PDZK1, PER2, PFN3, PIK3CA, PIK3CG, PLA2G2D, PLEKHN1, PLPP6, POM121L2, PPOX, PPP2CA, PPT1, PRIM1, PRKAA2, PRKACB, PRKCB, PRKD2, PRKG2, PRMT2, PSMB10, PSMD6, PTDSS1, PTF1A, PTGIS, PTPN11, PYGO1, PYGO2, RAG1, RC3H2, RDX, RECK, RICTOR, RIMS3, RIPK1, RLIM, RNF11, ROBO3, RPL24, RPL41, RPLP1, RPS6KA5, RYR1, SACS, SART1, SASH1, SBF2, SCN8A, SEC11A, SELENON, SERP2, SERPINF2, SERPINI1, SF3B1, SFRP1, SFRP2, SH3PXD2B, SHISA9, SLC22A1, SLC22A2, SLC22A5, SLC25A1, SLC25A24, SLC30A5, SLC4A1, SLC6A1, SLC6A19, SLC6A3, SLC9A4, SLC9A7, SLIT2, SMAD7, SOCS1, SOX15, SPDYE3, SPG11, SPHK1, SPHK2, SPINT4, SRC, SSTR2, SSTR4, STK4, SUMO1, TARBP1, TAS2R45, TBCCD1, TBX5, TCF7L2, TCIM, TGFB1, THEM4, THY1, TIMP1, TLX2, TMEM179B, TMEM98, TNF, TNIP3, TNKS, TNR, TOR1AIP1, TP53BP1, TP73, TPST2, TRAF2, TRAPPC14, TRIP13, TTC5, TYK2, UCHL1, UGT1A10, UNC119, UQCRB, UQCRQ, VPS4A, WAS, WDR83OS, WNT2, WNT7A, XYLT2, YEATS4, YTHDC1, YTHDF3, YY1, ZCCHC7, ZDHHC24, ZEB1, ZFP36L1, ZFP36L2, ZNF304, ZNF660

Column: mmc5.xlsx-h_all_v2022_1_Hs_symbols-Unnamed_471
Genes (393): A1CF, ABCA12, ACP3, ADAMTS10, ADAMTS4, ADIPOR1, AJAP1, AKAP5, AKAP6, AMIGO1, ANGPTL8, ANKFY1, ANOS1, ANTKMT, APC, APH1B, AQP3, ARG2, ARHGAP32, ARHGEF28, ARL5A, ARMH3, ARSB, ASH2L, ATF4, ATP10B, ATP1A3, ATP6V0A2, ATP8B4, ATP9B, ATXN3, AVPR2, BCL2L1, BCLAF3, BCOR, BECN1, BIN1, BMP6, C1S, C2CD2L, CAB39L, CAD, CALCA, CAPZB, CASR, CAV1, CBLIF, CCL24, CCL3L3, CCN3, CD36, CD46, CD79B, CD80, CDC23, CDC25A, CDC25B, CEMIP, CERKL, CHMP2A, CHRD, CHTOP, CITED1, CLDN10, CNTNAP2, CRB2, CSDE1, CX3CR1, CXCL10, CYP4F3, DCAF10, DCP1A, DDO, DDRGK1, DDX21, DENND2B, DGKD, DLGAP3, DMTF1, DNAI1, DPF3, DRC4, DUSP22, DYNLT2B, ELOVL1, ELOVL5, ENTPD5, EPB41L4B, EPS15L1, EXOC1, FANCI, FBXO4, FBXO5, FFAR3, FOXD3, FOXD4, FOXP3, FSCN2, FUS, FUT2, FXYD2, GAB2, GABRA1, GALNT1, GATA3, GATA6, GATM, GBA1, GFRA3, GGA1, GHSR, GIT1, GJA1, GJA8, GOLGA4, GOLGA6D, GP1BA, GP1BB, GPD1L, GPER1, GPI, GPR153, GPR55, GTF2B, H2AX, H3C4, H4C8, HACL1, HCK, HDAC4, HEY1, HIKESHI, HLA-DMA, HLA-DRA, HMBOX1, HMGA2, HNRNPF, HOMER2, HOXA1, HOXC11, HOXD4, HPS1, HTR1F, IFI6, IFIT1, IFT172, IGSF10, IL1R1, IMPACT, INHBB, IRGM, ISLR2, ITGA3, ITGB1BP1, ITPR3, JAK2, JUP, KANSL3, KCNK17, KCNMB3, KCNN2, KCNQ1, KCTD13, KCTD2, KDM8, KIF11, KIT, KITLG, KRT19, LAMC1, LCN1, LDB2, LDLRAP1, LFNG, LHX2, LIN28B, LIN7A, LMNA, LMO4, LOX, LRP1, LTA, LTK, MACC1, MAD1L1, MAF, MAFB, MAGEA2B, MAPK1, MARK1, MDM4, MECP2, MED19, MED24, MFHAS1, MFN1, MGAT2, MMP19, MRNIP, MRPL12, MRPL27, MRPS11, MST1R, MTARC2, MTG1, MUSTN1, MVD, MYH13, MYO1C, MYO1F, NANOS1, NCK1, NDUFA13, NEK11, NEURL1, NEUROD1, NEXN, NFIB, NKX3-1, NOS2, NOTCH1, NPC1L1, NPNT, NR2E1, NTSR1, NUCLEOLIN, NUMA1, NUMBL, ODF1, OGG1, OPRD1, OR4F17, OR4K5, ORM2, OSM, P2RX7, PABPC1, PALS1, PAPOLB, PARD3, PARP10, PCSK1N, PDGFB, PDGFRA, PDGFRB, PDHA2, PDLIM1, PEX5L, PHOX2B, PI4KA, PIK3R1, PIK3R2, PIM3, PLA2G6, PLEKHA4, POLDIP2, PPL, PPP2CB, PRDX5, PRKAA2, PRKAB1, PRKACG, PRKCB, PRKCD, PRKN, PRMT1, PRPF4, PSCA, PSMC1, PTCH1, PTGS2, PTPRS, PYCR1, PYM1, QRSL1, RAB11A, RAB1B, RAB8B, RABEP2, RAD1, RAP1GAP, RHBDF1, RHOD, RHOJ, RIC8B, RNF113A, RNFT1, RPL9, RREB1, RTF1, RTRAF, RYR2, SAGE1, SCN9A, SCPEP1, SEMA5A, SEMA7A, SEMG1, SERPINB13, SFRP2, SHANK1, SIRT5, SIRT6, SLC11A2, SLC1A1, SLC22A3, SLC25A4, SLC35D3, SLC39A4, SLC4A4, SLC5A2, SLC6A4, SNTA1, SOCS6, SOD1, SOX8, SPAG9, SPC25, SPDYE10, SPDYE2, SPOCK1, SPPL2A, SQSTM1, SSTR3, SSTR5, STAM, STAT1, STAT3, STC1, STEAP2, STOML1, STX18, SULF2, SULT1A4, SYNE1, SZT2, TACR2, TAF10, TAF5L, TARM1, TARS1, TAS2R46, TASOR, TBC1D10C, TBX6, TBXT, TCOF1, TFAM, TGFBR2, TLN1, TLR9, TNFRSF11A, TNN, TP53, TPD52L1, TPST1, TPT1, TRAF6, TRIB2, TRIM41, TRIM58, TRIP11, TTLL3, TUBD1, TYRO3, UBB, UBE2I, UBR1, UCHL3, UCP2, UGT1A8, ULK1, UQCRC1, USP21, VMA22, VPS35, VPS4B, WASF3, WASHC2C, WEE2, WNT1, WNT3, XK, ZBTB16, ZBTB7B, ZCCHC8, ZDHHC23, ZDHHC5, ZFP36L2, ZNF454, ZNF639, ZNF683, ZPR1

Column: mmc5.xlsx-h_all_v2022_1_Hs_symbols-Unnamed_472
Genes (390): ABCB5, ABCG2, ACAD8, ACAP1, ACSM4, ACTB, ACTN4, ADAMTS12, ADCY3, ADIPOR2, ADM2, AGFG1, AGXT2, ALOXE3, AMBP, APOBEC3B, AQP6, ARHGAP30, ARNT2, ATAD5, ATM, ATP12A, ATP2A1, ATP2B1, ATP2C1, ATP5MC1, ATRIP, AURKAIP1, B3GAT3, BACE2, BAG4, BARX1, BDKRB2, BDNF, BMP2, BMPR1A, BMX, BRDT, BTG2, BTRC, C2, C2CD5, CACYBP, CAMK2A, CAMKV, CAPN1, CASP1, CASP8, CASQ1, CAV2, CAVIN4, CBS, CBX6, CCDC47, CCDC88A, CCL25, CCNI2, CD83, CD86, CD8B, CDC16, CDC23, CDC25C, CDH23, CDK5R1, CDK5RAP1, CFAP126, CFAP410, CFH, CHI3L1, CHMP5, CHMP6, CHRDL1, CHRFAM7A, CHST8, CLDN8, CLSTN2, CMKLR2, CNOT4, COPS4, CPAP, CPNE6, CTDSP1, CYFIP2, CYRIB, DEFB107B, DNAAF19, DPF3, DUOXA2, EIF2S3B, EPN1, ERAL1, ERGIC3, ERRFI1, EXD2, EXOC2, EXOSC5, FBXO4, FBXW7, FDXACB1, FFAR1, FGF21, FLNB, FUT3, G6PD, GAB1, GABRA2, GAK, GALNT2, GAMT, GAPVD1, GATA4, GBP1, GFRA1, GIGYF2, GIP, GIT1, GJA1, GMFB, GNA11, GOLGA8M, GP5, GPLD1, GPM6A, GPSM1, GRIK1, GUCY2D, H3C3, H3C7, HDAC11, HDAC4, HES1, HGF, HGS, HLA-DMB, HLA-DRB1, HMCES, HNRNPH1, HOMER1, HOXA2, HOXD3, HOXD9, HTR2A, HVCN1, IFIT3, IFNG, IFT20, IL1RAP, ILDR1, ILK, INPP5K, INS, IPO5, IQGAP1, ITGA4, JADE3, JAK3, JAM3, KCNH1, KCNQ1, KCTD13, KEL, KGD4, KIFC1, KIFC3, KLF10, KLF4, KLHL18, KPNA7, KRT1, LAMC2, LBX2, LDLR, LEP, LHX1, LIN54, LMCD1, LOXL2, LTC4S, LYN, MACROH2A2, MAML3, MAP1B, MAP3K13, MAPK3, MAPK7, MAPK9, MARVELD3, MB, MBD5, MBP, MC3R, MCIDAS, MECP2, MED12, MEF2C, MICALL1, MID1, MLH1, MRPL16, MRPL35, MSI1, MSN, MT1X, MTM1, MTMR9, MVK, MX1, MYADM, NCF1, NDUFA7, NEUROD2, NFATC1, NFIC, NMI, NODAL, NOTCH4, NPM1, NPTN, NRARP, NRXN1, NT5C1A, NUDT16L1, NUDT19, OCA2, ODF2, OLR1, OPRK1, OR13A1, OR1S2, OR2H2, OR4K15, OR56B1, OXCT1, OXT, PAK2, PARD6A, PASK, PCDH8, PCDHB5, PCK1, PCNA, PCNT, PDCD4, PDGFB, PDGFRA, PDHB, PER2, PEX11B, PI4KB, PID1, PIK3R2, PIP4K2A, PJVK, PLCE1, PLEKHG6, PNPLA7, PNPT1, PPARA, PPCDC, PPHLN1, PPP1R15B, PPP2R1A, PRAME, PRKAB2, PRKCE, PRMT2, PROX1, PRPF3, PSMC2, PTAFR, PTGDS, PTGIS, PTN, PTPN1, PTPRQ, PYCARD, QARS1, RAB15, RAB29, RAB3A, RABEP2, RABL6, RAD54L2, RDH5, RGS22, RHBDF1, RNF43, RPP14, RPS2, RYK, SAMD8, SCN10A, SEMA7A, SERPINI2, SH3GLB1, SH3TC2, SHANK3, SIGLEC14, SIRPG, SIRT4, SLC1A2, SLC22A2, SLC30A6, SLC39A4, SLC5A3, SLC6A6, SLC8A2, SLC9A7, SLIT2, SMCHD1, SNTB1, SOD2, SPAG8, SPATA31A7, SPDEF, SPDYE21, SPDYE8, SPP1, STAP1, STAT3, STAT5A, STAU2, STC1, STON2, SULT1A3, SV2A, TACR1, TAF10, TAS2R30, TBC1D10B, TBC1D24, TBX1, TBX18, TBX22, TBX3, TCAF2, TCF25, TDG, TFAP2A, THBS1, TINF2, TLR4, TMED3, TMOD1, TNFSF11, TNIK, TNXB, TPH1, TPT1, TRARG1, TRIP4, TRIP6, TRUB2, TSC22D3, TTLL3, TUBA1B, TUBE1, TYROBP, U2SURP, UBE2J2, UBTFL1, UCHL1, UCP3, UFD1, UGT1A7, ULK1, UQCRC2, UTP25, UVRAG, VDR, VPS16, VPS4B, WDR24, WEE2, WFDC11, WNT5A, WWC2, YEATS2, YJEFN3, YWHAH, ZBTB32, ZBTB38, ZC3H15, ZCCHC13, ZFAND5, ZNF324, ZNF407, ZNF622, ZNF775

Column: mmc5.xlsx-h_all_v2022_1_Hs_symbols-Unnamed_473
Genes (390): ABCA12, ABL2, ACTG1, ACTN2, ADAMTS13, AGFG2, AKAP6, ANK2, ANKRD1, ANXA11, AP3B2, APEX1, APH1B, AQP10, ATP1A4, ATP2A1, ATP2B2, ATP6V1H, BAG3, BAIAP3, BAMBI, BCAS3, BCL2, BDNF, BLOC1S6, BMF, BMP2, BMP2K, BMPR1B, BNIP3L, BOLA2B, BRPF3, C2CD2L, C3, CACNA1S, CACNA2D3, CALHM1, CAPNS1, CASQ2, CATSPER4, CAV1, CBX5, CCDC69, CCL2, CCN3, CCR10, CD36, CD4, CD46, CDC16, CDC27, CDT1, CHD7, CHIT1, CHMP6, CHRDL2, CLDN6, CMKLR2, CNOT9, COA8, COQ8B, CPT2, CUL4B, CXCL6, DCXR, DEFB104B, DENND1C, DGAT2, DHRS7, DNAI1, DNPEP, DOCK7, DOP1B, DRG1, DUS3L, DYNC1I1, ELOC, ENTPD4, ENTPD7, EVI5, FAM50A, FASTKD4, FBXW11, FCN3, FERMT1, FGF2, FGF20, FGG, FLT1, FOXI1, FUT4, FZD2, GABRA3, GAL, GALNT17, GALNT3, GAS6, GATA3, GATA6, GBGT1, GBP2, GCGR, GH1, GINS2, GIPR, GJA4, GLRX2, GNA11, GNB3, GP9, GPM6B, GPT, GRIK2, GRM5, H3C10, H3C6, HADHA, HERC2, HES5, HGF, HHEX, HIF1AN, HIRA, HLA-DRB3, HNRNPH3, HOXA3, HOXD10, HSF1, HSP90B1, HTR2B, ICOSLG, IDE, IFNA1, IGF1, IL2, IL23A, INHBA, INPPL1, INSIG2, ITGA5, ITGAV, JPH3, JUNB, KCNA1, KCNE1, KCNQ3, KHNYN, KIF25, KIF26A, KIF5A, KIT, KLF4, KLF9, KLHL20, KRAS, KRT16, LARS1, LCT, LETM1, LGALS3, LGR5, LHCGR, LIF, LMAN2, LRP1, LRP12, LRP4, LRP8, LRRC4, LRRC4B, LRRC4C, LRRK1, LYN, MAD2L1, MAP1S, MAP2K1, MAP2K3, MAP2K5, MAP3K11, MAP3K13, MAP4K2, MAP6, MAPK11, MAPK4, MAPKAPK2, MASTL, MCF2, MCPH1, MEF2C, MEF2D, MEFV, MEN1, MESD, MIA3, MICAL1, MIF, MITF, MPV17L, MRPL1, MRPL20, MSR1, MT2A, MTA1, MTA2, MTNR1A, MTRF1, MX2, MYCBP, MYD88, MYH3, MYLK3, MYOCD, NAA60, NCK2, NCR3, NEGR1, NEUROG1, NFATC2, NFIX, NIN, NIPBL, NLRP2B, NOLC1, NOP53, NOS1, NOS3, NOTCH1, NOX1, NPHP3, NPHP4, NPPA, NR1H4, NREP, NT5C1A, NUDT11, OAZ3, OCRL, ODF1, OPRL1, OPRM1, OR1D2, OR51G1, OR5H2, OR5H6, OR8G3, OR8J3, OVOL2, OXT, P2RX1, PAN3, PDGFRA, PDGFRB, PEX1, PIGV, PIK3CB, PIP4K2A, PKP1, PKP2, POM121, POTEE, PPP1CC, PPP3CA, PRKCA, PRKCB, PRKCG, PRKDC, PRMT1, PRR16, PSMC2, PTGES, PTK2, PTPN3, RAB11A, RAB13, RAB15, RAB33A, RAB44, RAB9B, RBP1, RCN1, RDH16, RELN, RGCC, RIT2, RNF40, RPN1, RPRD1B, RPS3, RPSA, S100A14, SACK1D, SACK1H, SCAF4, SCAPER, SCGB1A1, SCX, SECISBP2, SELENOP, SEMA6D, SH2D1A, SHB, SIAH2, SIRT1, SIRT6, SLA2, SLC16A1, SLC1A3, SLC22A5, SLC25A1, SLC27A1, SLC35B2, SLC35F4, SLC5A6, SLC6A9, SMC5, SNCA, SND1, SORT1, SOX13, SOX6, SPDEF, SPDYE5, SPHK1, SRF, STARD8, STAT5A, STC2, STK11, STK4, STMN1, STRA8, STX1A, SUCLG2, SYK, SYNJ1, TAB3, TAC4, TACR3, TADA2B, TAS2R19, TBX1, TBX2, TEP1, TFAP2B, THRAP3, TIA1, TINF2, TLR2, TMTC4, TNFRSF11A, TNFRSF8, TOMM40L, TOX, TPI1, TPSAB1, TRAF1, TRAPPC12, TREM2, TSR1, TUB, TUBD1, TWSG1, TXN, U2SURP, UBA6, UBE2R2, UCN, UFL1, UGT1A6, UQCRFS1, USP4, USP7, UTP25, VAC14, VAX2, VEGFA, VIPR1, VPS28, VPS41, WASHC3, WDR11, WFDC9, WNT3A, WNT6, WWC3, ZBTB7B, ZC3H12A, ZCCHC13, ZNF106, ZNF789

Column: mmc5.xlsx-h_all_v2022_1_Hs_symbols-Unnamed_474
Genes (387): ABCA12, ABCC10, ABLIM1, ACAT1, ACTR2, ACTR5, ADAMTS14, ADIPOQ, ADRB2, AGBL4, AGO2, AIM2, AKR1B10, ALOX15, AMBRA1, ANAPC10, ANAPC7, ANK3, ANKRD1, APOE, ARHGAP18, ARHGAP24, ARHGAP4, ARNT, ARSL, ATF7IP, ATL3, ATP1B1, ATP2A2, ATP2B3, ATP2C1, ATP6V0B, ATXN3L, AURKC, B4GALT6, B9D1, BBS10, BBS7, BLOC1S2, BMPR2, BRD4, BTRC, C10orf88, C1QBP, CARTPT, CASP14, CASQ1, CAV1, CCDC28B, CD4, CD40LG, CDC16, CDC34, CDC42SE2, CDKL3, CDT1, CEP76, CFAP184, CFAP65, CHID1, CHMP1A, CHRM1, CITED1, CLCF1, CLDN2, CLEC2A, CLTRN, COG1, CRACD, CRBN, CXCL10, CXCL11, CYB5R2, DBNL, DIXDC1, DNAJB9, DPF1, DYNC2H1, EBF3, EI24, EIF2AK2, EIF2S3B, ELOVL5, EXD2, EXOC4, FBH1, FBXO22, FCHSD2, FERRY3, FGA, FLT3, FOXP1, FUT5, GABRA4, GABRQ, GAL, GAS2, GAS6, GATA1, GATA4, GBA1, GBP3, GC, GCK, GCLC, GDA, GH2, GJA1, GNA12, GOLGA4, GPM6B, GPR3, GPR37, GRB2, GRB7, H3C11, H3C2, HADHB, HDAC7, HEG1, HES1, HHIP, HIC1, HIF1A, HIPK2, HLA-DOA, HLA-DRB4, HNRNPK, HOXA4, HOXD11, HP, HPS4, HRG, HSP90AA1, HSP90B1, HSPA1A, HTR2C, IDH1, IFNA2, IFNL1, IGF2, IGL, IL2RG, INIP, INSIG1, ITGA7, ITGB1, ITGB1BP1, ITGB2, JPH4, KCNA2, KCNK1, KCNV1, KDM2A, KDR, KIF22, KIF24, KIF5B, KIFBP, KIT, KLF7, KLF9, KLK4, KLRC1, KMT5B, KRT12, LACRT, LAMP3, LARP1, LAX1, LCAT, LDHA, LIG4, LIMK1, LRP2, LRRC10, LY96, MAP2K4, MAP2K5, MAP3K1, MAP3K10, MAP4K4, MAPK12, MAPK6, MAPK8IP1, MAPT, MAST2, MCEE, MCU, MCUB, MDK, MED12, MED24, MEIS1, MET, METTL16, METTL18, MKLN1, MLXIPL, MOS, MPC1, MRGPRX1, MRPL44, MRRF, MST1R, MSX1, MSX2, MT3, MYBPC1, MYH4, MYOCD, MYOZ3, NADSYN1, NAGLU, NCK2, NCS1, NECAB2, NEIL3, NF2, NFATC3, NGRN, NIPSNAP2, NMRAL1, NOCT, NOS2, NOTCH1, NPTN, NRDC, NTF3, NUDT14, NUMA1, ODF2, OPRM1, OR11H2, OR14A2, OR1C1, OR1D2, OR1F1, OR52E1, OR8J2, ORM1, OTUB2, OXTR, PA2G4, PACSIN1, PCSK1, PDGFD, PDGFRB, PDLIM1, PDLIM4, PDPK1, PEAK1, PEF1, PEX11A, PEX11B, PEX5L, PEX6, PHLDB1, PINK1, PIP4K2A, PKD2L2, PKLR, PKN1, PLA2G1B, PLA2G2D, PLAA, PLXNA3, PNP, POLR2M, POLR3B, PRKAR1A, PRKCA, PRKCD, PRKX, PRNP, PRPH2, PSEN1, PSMC3, PSRC1, PTGS2, PTPN22, PTPN4, RAB20, RAB33B, RAC1, RAD9A, RAPGEF5, RCN2, RHOA, RIOK2, RNF125, RNF144B, RNF185, RNF207, RNF34, RPL10A, RPN2, RPS3A, RRP8, S100A6, SAR1B, SCARB1, SCN3B, SEMA3B, SERPING1, SFTPD, SH3GL2, SHC1, SHC2, SHTN1, SIMC1, SINHCAF, SLC1A3, SLC1A4, SLC25A5, SLC34A2, SLC6A11, SLC8A1, SLIT1, SMAP1, SMC6, SNCA, SORD, SOS1, SOX17, SOX4, SPDYE6, SRBD1, STAP1, STAT3, STAT5B, STEAP2, STRA6, STRADA, STX3, STX4, SUCLG1, SYNJ2, TAF1, TAS2R20, TBX2, TBX21, TBX5, TCAP, TESPA1, THRA, TIFA, TLR3, TMC3, TMEM126A, TMEM138, TONSL, TPO, TPPP3, TRAF2, TRIM24, TRIM77, TRPA1, TRPC3, TTLL1, TUBE1, TULP1, TVP23B, TWIST1, UBASH3B, UBR2, UGT1A9, UMOD, UNC5C, UQCRC2, UQCRH, USH2A, USO1, VAC14, VAV1, VAX2, VEGFB, VKORC1, VLDLR, WDR43, WNT7A, XAB2, ZCCHC8, ZDHHC5, ZNF345, ZNF707, ZNF830
